Source: Rummagene, which extracts columns of genes from supplementary tables. Genes are given as human symbols even where the study used another organism, and not in the table's order.

Genes (6): BGLAP, DKK1, FGF23, LCN2, SPP1, TNFRSF11B
Column: fnagi-12-610581.nxml--Unnamed_0
Caption: pathway. These bone secretory proteins are reported to play diverse roles in neurodegenerative diseases (**Table 1**)  Bone secretory proteins and their different effects in the brainOCNOPNFGF23LCN2OPGDKK1

Paper: PMC7779400
